Paper: PMC10708075
Gene lists read by software from the paper's tables and supplementary files (Rummagene). Names were converted to human gene symbols, whatever the organism studied; row order is not kept.

Column: molecules-28-07879.nxml--No
Caption: XA values of the key flavor components of RR and RS are shown in **Table 3**  VIP and XA of key flavor componentsVIPC1C2C3C4C5C6C7C8C9C10C11C12
Genes (9): C12orf57 C4A C9 C7 C5 C2 VIP C3 C6
